Paper: PMC13574788
Gene lists read by software from the paper's tables and supplementary files (Rummagene). Names were converted to human gene symbols, whatever the organism studied; row order is not kept.

Column: 41598_2026_58527_MOESM1_ESM.pdf-0-Symbol
Genes (38): ACVR1, APC, ARID4B, BCAR3, BMP2, BMPR1A, BMPR2, CDK9, CDKN1C, CTNNB1, ENG, FKBP1A, FNTA, FURIN, HDAC1, HIPK2, ID1, ID2, ID3, IFNGR2, JUNB, KLF10, LTBP2, MAP3K7, NCOR2, NOG, PMEPA1, PPM1A, PPP1CA, PPP1R15A, RAB31, RHOA, SERPINE1, SKI, SKIL, SLC20A1, SMAD1, SMAD2

Column: 41598_2026_58527_MOESM1_ESM.pdf-1-SMAD3
Genes (17): SMAD4, SMAD6, SMAD7, SMURF1, SMURF2, SPTBN1, TGFB1, TGFB2, TGFB3, TGFBR1, TGFBR2, TGFBR3, TGIF1, TRIM33, UBE2D3, WWTR1, XIAP

Column: 41598_2026_58527_MOESM1_ESM.pdf-2-Symbol
Genes (38): ABCE1, ABRACL, ACTN1, ACTR3, ARHGAP26, BAG2, BAZ1A, BCAT1, BHLHE40, BMP1, BTBD10, CACYBP, CCDC34, CCN2, CCT2, CCT3, CCT8, CD44, CDK17, CFAP298, CHCHD3, COQ10B, CTU2, CYCS, CYP1B1, DDX21, DLAT, DPY19L1, EEF1E1, EIF2B3, EIF2S1, EIF2S2, EIF3A, EIF3B, EIF4G1, EIF5, EIF5A, ERCC1

Column: 41598_2026_58527_MOESM1_ESM.pdf-3-ESD
Genes (44): EXT1, GADD45G, GARS1, GEMIN6, GNL3, GTF2F2, GTPBP4, HMGA2, HSPA9, HSPD1, HSPE1, HSPH1, IDH3A, IPO5, JADE1, KLF6, KPNB1, LMLN, LRP8, LYAR, MAK16, MMP14, MPHOSPH6, MRTO4, MSN, MYBBP1A, MYC, NAA15, NAA25, NAE1, NIN, NIP7, NOLC1, NSUN2, NUAK1, NUCLEOLIN, PELO, PHGDH, PMEPA1, PPA1, PPP1R2, PPRC1, PREP, PUM3

Column: 41598_2026_58527_MOESM1_ESM.pdf-4-REPS2
Genes (31): RFESD, RPF2, RRM2, RSL1D1, RWDD1, SALL1, SET, SHMT2, SLC20A1, SLC25A5, SLC8A1, SLTM, SNX7, SRM, SYNCRIP, TIMP1, TNFRSF12A, TOMM20, TOMM70, TPM1, TPM4, UCHL3, USP10, UTP18, WDR75, WDR77, YBX3, ZC3H15, ZIC4, ZMIZ1, ZYX

Column: 41598_2026_58527_MOESM1_ESM.pdf-5-Symbol
Genes (38): ACAA2, ACBD4, ADAM10, ADD3, ADIPOR2, ADO, AGAP1, ALAD, ALCAM, ANAPC1, AP3B1, APPL2, ARNT, ATP5IF1, ATP6V1F, AZI2, BBX, BET1L, BLOC1S1, BNIP3L, BSG, C4B, CCDC80, CCNI, CCNL2, CD2AP, CDKN2C, CHP1, CNTNAP1, COL6A1, COPZ2, CST3, CTDSP2, CTNNBIP1, CTSA, CTSB, CTSZ, DAB2

Column: 41598_2026_58527_MOESM1_ESM.pdf-6-DAG1
Genes (44): DBI, DCAF8, DCN, DCTN6, DENND4C, DNAJA1, DNMT3A, DUSP18, DUSP8, EFNA5, EMC2, ENPP4, EPHX1, EZR, FAM234A, FTH1, FUT8, GAA, GABARAP, GABARAPL1, GAS1, GATA6, GDI1, GLUL, GOLM1, GRINA, GRN, GSN, GSTM1, H1-0, H2AZ2, HMGN2, IAH1, ID1, ID2, ID3, IGFBP4, ING4, IQCJ-SCHIP1, ISYNA1, ITM2B, KCNC4, KCND3, KMT2E

Column: 41598_2026_58527_MOESM1_ESM.pdf-7-LAMA5
Genes (44): LAMP2, LEPROT, LY6E, MAF1, MAGED1, MAN2B1, MAOA, MAT2B, MET, MGAT3, MGST1, MLLT6, MTUS1, MXD4, NBR1, NDFIP1, NET1, NFIA, NID2, NLGN2, NME1, NOD1, NPC2, NPNT, NREP, NUDT14, OSBPL9, PAIP2, PARD6B, PCNA, PDGFRA, PIK3R1, PLAT, PLXNB2, PNRC1, POLR2A, PRELID3A, PSME2, PTPMT1, PTPN13, RASL11A, RGS10, RNF11, RSRP1

Column: 41598_2026_58527_MOESM1_ESM.pdf-8-S100PBP
Genes (44): SCHIP1, SCP2, SERINC3, SESN1, SFRP2, SH3BGRL, SHROOM3, SIKE1, SLC12A9, SLC16A1, SLC39A10, SLC44A1, SLC48A1, SMARCA2, SSX2IP, STARD4, STAT3, STMN1, STMN2, SUPT6H, SYNE2, SYT11, TBC1D2B, TECR, TGM2, TIMP2, TLCD3A, TLE5, TMBIM6, TMEM132A, TMEM176B, TMEM59, TNIP1, TNRC6B, TPI1, TRIM24, TWSG1, TXNDC12, UPF3B, USP25, WARS1, WBP2, WWTR1, XIAP
